Gene lists read by software from the paper's tables and supplementary files (Rummagene). Names were converted to human gene symbols, whatever the organism studied; row order is not kept.

Genes (25): LRP1, VAMP3, PLXNA1, MYH9, ITGB2, ATIC, IL1RAP, GOT2, FN1, CREG1, RPS3A, BCAP31, AHCY, RACK1, GFUS, PEBP1, YWHAE, PLXDC1, CD9, SPARC, ASS1, PGK1, MANBA, FKBP4, CD55
Column: ppat.1009410.s006.xlsx-bMp_Secretome-Unnamed_1
Caption: between mycobacteria-infected bMϕ and uninfected control samples by mass spectrometry-based proteomics (Fig 4A and **S1**)  Proteins secreted by bMϕ during infection with Mtb or Mbv.(XLSX)  Click here for additional data file

Paper: PMC7993774
